Paper: PMC12520979 (part 1 of 2)
Gene lists read by software from the paper's tables and supplementary files (Rummagene). Names were converted to human gene symbols, whatever the organism studied; row order is not kept.

Column: 44161_2025_710_MOESM3_ESM.xlsx-TableS1-Immunogenic_RNA_as_determined_from_in_vitro_and_human_genetics_edQTL_analysis_from_Sun_et_al_2022_and_Li_et_al_2022
Genes (567): AAK1 ABCE1 ABO ACOX1 ACTR3B ADAM19 ADH4 ADSL AFF4 AFG2A AJUBA AKAP6 AKT2 ALDH6A1 ALDH7A1 ALKBH3 ALOX5 AMBRA1 AMZ1 ANAPC11 ANKRA2 ANKRD26 ANKRD36B ANKS1B AP1S3 AP5B1 APBA3 APOC1 ARFGAP2 ARHGDIA ARL6IP4 ARMC1 ARMC5 ARMH4 ARRDC1 ARSG ASIP ATAD3A ATG12 BAG2 BBOF1 BCL2L1 BFAR BLOC1S3 BPNT1 BRAT1 C11orf58 C12orf43 C17orf67 C17orf75 C18orf32 C1orf167 C6orf132 CACNA2D1 CAND1 CASTOR2 CBX5 CBY1 CCDC124 CCDC125 CCDC32 CCDC43 CCDC80 CCSAP CD320 CD68 CDS2 CEBPZOS CENPC CEP104 CEP78 CEP89 CHEK1 CHERP CHSY3 CINP CLCC1 CLMP CLPB CLPX CNPY2 COL8A1 COX18 CPLANE1 CPLANE2 CRLF3 CS CSNK1G1 CTSA CTSB CTSC CWF19L1 CYB5A CYCS CYP20A1 DBT DCBLD2 DCLRE1C DDB2 DDTL DDX19A DDX52 DDX56 DENND4A DENND4C DESI1 DFFA DHFR DIP2C DIPK1A DLC1 DNAJB13 DNAJC28 DOCK7 DRC9 DSE DSEL DTWD2 DUSP18 DYNLL1 EEF1A1 EFCAB11 EFEMP1 EIF2AK2 EIF3M ELP4 ENAH ERCC8 ERGIC2 ERO1A ESYT2 EVI5 EXD3 EXOC5 EXOC8 EXOSC6 FAABTP FADS1 FAM120AOS FAM25A FAM3C FBXL18 FBXL20 FBXO46 FCF1 FEN1 FHL2 FKBP11 FN1 FNBP4 FOSL2 FOXK1 FOXRED2 FRMD4A FRRS1L FUT2 GABRB3 GATD1 GCC2 GCFC2 GDAP2 GDE1 GDPD1 GFM1 GFOD2 GFPT1 GGCX GGT1 GINS1 GJC1 GK5 GLIPR1 GNB4 GNE GOLGA3 GP6 GPBP1L1 GPLD1 GPN2 GPR157 GRSF1 GSR GTF2E2 GTF2H3 HAUS2 HAUS4 HAVCR1 HDIP1 HEATR3 HELLS HERPUD2 HHEX HLA-DQA1 HOOK3 HSBP1L1 HSPA4L HYCC2 ICE2 ICMT IDH2 IFT22 IKBIP IL17RB IL17RD IMMP1L INIP INPP5B IQGAP2 IRGQ ITGA11 IVD JCAD JPH2 JPT1 KANK2 KAT6B KCTD10 KGD4 KIAA0586 KIAA0930 KIAA1143 KIF13A KLHL11 KLHL27 KNOP1 L2HGDH LANCL2 LNPK LOX LOXL2 LRIF1 LRP11 LRPAP1 LRRC37A3 LRRC57 LYG1 LYRM2 LYRM7 LZIC MAN2B1 MBD3 MCM4 MCM8 MCUR1 MDM2 MEAF6 MED18 MED26 MED7 MESD METTL16 METTL2B METTL6 METTL8 MLXIP MMACHC MORN4 MPLKIP MRE11 MRI1 MRPL30 MRPL42 MRPS10 MRPS23 MRPS30 MRPS33 MRTO4 MSANTD4 MSRB1 MTCL2 MTDH MTHFD1 MTPAP MXRA7 MYADM MYH9 MYO1F N4BP2L2 NBPF1 NDUFC2-KCTD14 NDUFS1 NEFH NICN1 NOA1 NOL9 NPC1 NPHP3 NPIPB13 NRBP2 NT5C2 NUDT18 NUDT4 NUP155 NUP43 NXPE3 OGFOD3 OPA3 OPN3 OR11H4 ORC2 OSTM1 PAAF1 PAFAH1B2 PAFAH2 PAICS PARP10 PATJ PDCL PDE11A PDE12 PDF PDP2 PEDS1 PEX26 PGAM1 PGAM5 PGAP1 PGGT1B PHACTR4 PHAX PHTF1 PIP4K2B PLBD2 PLCE1 PLD3 PLD6 PLEC PMS2 POLH POLK POLN POLR1A POLR2B POLR2D POM121C POPDC1 PPM1K PPP1R3B PRKAR2A PRKCSH PRR11 PSMA8 PSMB2 PSMC1 PSMD12 PSMG2 PSPH PTCHD4 PTGFR PTGR1 PTP4A1 PTPN14 PTPN9 PURB PUS7L PXMP4 RAB2B RAD1 RAG2 RASSF1 RASSF8 RBBP4 RBBP9 RBM28 RBM39 RBM5 RBSN RCAN3 REEP3 RFC5 RHOBTB2 RNASEH1 RNF123 RNF149 RPF2 RPGRIP1L RPL23 RPL27A RPL37 RPL37A RPL7L1 RPRML RPS15A RPS19 RPS20 RPS27L RPS29 RPS6 RRP36 RSPH3 RSRP1 SCG2 SCO1 SDE2 SENP2 SERBP1 SERINC1 SF3B3 SFXN1 SGTB SH3BP4 SH3PXD2A SHROOM3 SIRT2 SIX4 SLC12A6 SLC17A5 SLC20A2 SLC25A16 SLC25A29 SLC25A3 SLC25A51 SLC26A2 SLC30A4 SLC33A1 SLC35E1 SLC35F4 SLC35F5 SLC43A2 SLC51A SLFN12 SMAD9 SMC2 SMIM7 SMU1 SNRNP35 SNRPD1 SNRPD3 SOD2 SPAG9 SPCS3 SPDYE2B SPDYE5 SPG11 SPPL2A SPRING1 SPRYD7 SPTBN2 SRD5A3 SSR1 SSR3 SSU72 ST3GAL2 STK4 STUB1 SUMO2 SUSD5 SWAP70 SYCP3 SYDE2 SYNJ2BP-COX16 SYNRG TAF13 TAS2R42 TBC1D1 TCFL5 TCTA TEFM TEKTIP1 TEP1 TFDP2 TFPI2 THOC5 TIAL1 TIMM23B TIMM29 TLCD2 TLDC2 TLK2 TM2D1 TMED4 TMED5 TMEM192 TMEM38A TMEM38B TMEM59 TMOD3 TMPO TNFRSF10A TNFRSF10D TNFRSF9 TOP3A TPM2 TPMT TPST2 TRAF6 TRAPPC3 TRMT10B TRPM7 TRUB2 TSPAN31 TXNL1 TYW5 UBA2 UBB UBC UBE2B UBXN2A UBXN7 UCP2 UGGT1 UMAD1 USF3 USP39 UTP6 VHL VKORC1 VPS29 VPS41 VPS4A VPS53 WDR12 WDR4 WDR77 WDR88 WSB2 XKR6 XPNPEP3 XPOT XTBD1 YARS2 ZBTB3 ZDHHC18 ZDHHC20 ZFP30 ZFYVE16 ZNF160 ZNF232 ZNF276 ZNF320 ZNF326 ZNF329 ZNF345 ZNF347 ZNF394 ZNF418 ZNF426 ZNF43 ZNF432 ZNF445 ZNF483 ZNF514 ZNF551 ZNF562 ZNF564 ZNF587 ZNF607 ZNF626 ZNF652 ZNF668 ZNF669 ZNF70 ZNF708 ZNF714 ZNF724 ZNF737 ZNF785 ZNF786 ZNF8 ZNF816-ZNF321P ZNF836 ZNF846 ZNF850 ZNF852 ZNF888 ZXDC ZYG11B

Column: 44161_2025_710_MOESM3_ESM.xlsx-TableS2-Table_S2_Carotid_Alsaigh_SMC_markers
Genes (1287): A2M A4GALT ABCA6 ABCC9 ABI2 ABI3BP ACADL ACKR4 ACTA2 ACTB ACTC1 ACTG2 ACTN1 ACTN4 ADAMTS1 ADAMTS5 ADD3 ADH1B ADH5 ADI1 ADIRF ADRA2C ADSS1 AEBP1 AFF4 AGL AGO2 AGT AHI1 AKAP1 AKAP11 AKAP13 AKAP9 AKR1A1 AKR1C1 AKR1C2 AKT1 ALDH1B1 ALDH2 ALDH3A2 ALDH9A1 ANAPC16 ANAPC5 ANGPT2 ANGPTL1 ANGPTL2 ANKH ANKRD11 ANKRD12 ANP32B ANXA1 ANXA11 ANXA2 ANXA5 AOC3 AOPEP AP3S1 APLP2 APOC1 APOE APOL3 APOL6 APP ARF4 ARFGEF1 ARGLU1 ARHGAP10 ARHGAP18 ARHGAP21 ARHGAP29 ARHGDIB ARHGEF17 ARHGEF9 ARID5B ARL4C ARL6IP5 ARLN ARPC1B ARPC4 ART4 ASAH1 ASAP1 ASH1L ASPN ATF3 ATF6B ATF7IP ATL3 ATP1A1 ATP1A2 ATP1B1 ATP2A2 ATP2B4 ATP5MJ ATRAID ATRX AXL B2M B4GALT1 BACE2 BAG2 BAZ2B BDP1 BEX2 BEX3 BEX4 BGN BICC1 BIRC3 BKGD BLTP1 BMERB1 BNIP2 BPTF BRD2 BRD4 BRWD1 BST2 BTC BTF3 BZW1 C11orf58 C11orf96 C12orf75 C1GALT1 C1QTNF1 C1R C1S C1orf122 C22orf39 C5orf24 C6orf62 C7 CALCRL CALD1 CALM1 CALM2 CALM3 CALR CALU CAMK2G CAMTA1 CAND1 CAP1 CAPN7 CARHSP1 CASQ2 CAV1 CAV2 CAVIN1 CAVIN2 CAVIN3 CCDC102B CCDC107 CCDC3 CCDC6 CCDC80 CCDC88A CCL19 CCL2 CCL21 CCL4 CCL4L2 CCL5 CCN1 CCN2 CCN5 CCND1 CCNI CCPG1 CD109 CD151 CD2 CD200 CD37 CD3D CD3E CD3G CD44 CD48 CD52 CD53 CD55 CD59 CD63 CD68 CD69 CD74 CD81 CD9 CD99 CDC26 CDC42 CDC42BPA CDC42EP5 CDH11 CDK12 CDKN1A CDKN1C CDKN2A CDKN2C CDO1 CEBPD CELF2 CENPC CEP126 CEP290 CERCAM CFH CFI CFL1 CFL2 CFLAR CHCHD10 CHD2 CHD9 CHMP3 CHMP4B CHPF CHSY1 CIMAP1B CIRBP CISD1 CITED2 CKMT2 CLEC11A CLEC2B CLIC4 CLK4 CLU CMKLR1 CMTM3 CNBP CNN1 CNN3 CNTN4 COL12A1 COL14A1 COL15A1 COL18A1 COL1A1 COL1A2 COL3A1 COL4A1 COL4A2 COL5A1 COL5A2 COL6A1 COL6A2 COL6A3 COL8A1 COLEC12 COPRS COPZ2 CORO1A COTL1 COX14 COX6A1 COX6C COX7C COXFA4 COXFA4L2 CP CPE CPED1 CPNE1 CPNE3 CPQ CPSF6 CRABP2 CREB3L2 CREBRF CRIM1 CRIP2 CRISPLD1 CRTAC1 CRTAP CRYAB CSDE1 CSF1 CSNK2A1 CSRP1 CSRP2 CST3 CST7 CTBS CTHRC1 CTNNA1 CTSA CTSC CTSK CTSS CTSZ CWC25 CWF19L2 CXCL12 CXCR4 CXXC5 CYB5A CYB5B CYBA CYP1B1 CYP7B1 CYSTM1 CYTIP CYTL1 DAAM1 DAB2 DACT3 DAD1 DAPK3 DCAF5 DCN DDAH2 DDIT4 DES DEXI DIAPH2 DICER1 DIO2 DLC1 DLX5 DLX6 DMD DMKN DNAJA1 DNAJB1 DNAJB11 DNAJB6 DPP7 DPT DST DSTN DUSP2 DUSP26 DUSP3 DUSP6 DYNC1H1 DYNC2I1 DYNLT3 ECH1 ECHDC2 ECM1 ECRG4 EDIL3 EEF1A1 EEF2 EFEMP1 EFEMP2 EFHD1 EGR1 EHBP1L1 EHD4 EIF2S3 EIF3A EIF3F EIF3L EIF4A1 EIF4A2 EIF4B EIF4H ELF1 ELN EMP1 EMP2 EMP3 ENG ENPP1 ENPP2 EPB41L2 EPHX1 EPS15 ERBIN ERLEC1 ESAM ESD ETHE1 ETS1 EVA1B EWSR1 F2R F3 FABP3 FAM114A1 FAM133B FAM13C FAM3C FAP FAU FBLIM1 FBLN1 FBLN2 FBLN5 FBN1 FBXL22 FBXO22 FBXO32 FCGRT FERMT2 FEZ2 FGF7 FGFR1OP2 FGL2 FHL1 FHL2 FHL5 FIBIN FILIP1 FILIP1L FKBP10 FKBP11 FLNA FMO2 FN1 FNBP4 FNDC3B FOS FOSB FOXJ3 FOXN3 FOXO3 FRY FRYL FRZB FST FTL FUS FXYD1 FXYD5 FYB1 G0S2 GADD45B GAP43 GAPDH GATAD1 GBP1 GBP2 GBP4 GDI2 GEM GGNBP2 GGT5 GHITM GIMAP7 GKAP1 GLS GLT8D1 GLT8D2 GLUL GMDS GMFG GNAI1 GNAI2 GNAS GNG11 GOLGA3 GOLGA4 GOLGB1 GOLIM4 GPATCH8 GPBP1 GPM6B GPSM3 GPX3 GPX8 GRB2 GRIA2 GRN GSN GSTP1 GTF2H5 GUCY1A1 GUK1 GULP1 GUSB GYG1 GYPC GZMA GZMK H3-3B HACD1 HADH HAND2 HAPLN1 HAPLN3 HCFC1R1 HCST HDLBP HEBP1 HELZ HES1 HES4 HEXA HEXB HEY2 HIGD1A HINT1 HLA-A HLA-B HLA-C HLA-DPA1 HLA-DRA HLA-DRB1 HLA-DRB5 HLA-E HM13 HMCN1 HMGB1 HNRNPA1 HNRNPA2B1 HNRNPD HNRNPU HRCT1 HSP90AA1 HSP90AB1 HSP90B1 HSPA1A HSPA1B HSPA2 HSPA5 HSPA8 HSPB1 HSPB6 HSPB7 HTRA1 ID1 ID2 ID3 ID4 IDS IER2 IER3 IER5L IFI16 IFI27 IFI27L2 IFI35 IFI44L IFI6 IFIT2 IFIT3 IFITM1 IFITM2 IFITM3 IFNGR1 IFNGR2 IFRD1 IGFBP2 IGFBP3 IGFBP4 IGFBP6 IGFBP7 IKBIP IL11RA IL15RA IL1R1 IL32 IL34 IL6ST IL7R ILK INAFM1 INMT INTS11 IQGAP1 IRAG1 IRF1 ISCU ISG15 ISG20 ISLR ISYNA1 ITGA10 ITGA7 ITGA8 ITGB5 ITGBL1 ITM2A ITM2B ITM2C ITSN2 JAK2 JMJD1C JTB JUN JUNB KALRN KANK1 KANK2 KANSL1 KATNBL1 KCNA5 KCNAB1 KCNE4 KCNK17 KCNMA1 KCNMB1 KCNT2 KCTD9 KDELR1 KDELR2 KDELR3 KIAA0232 KIF1C KIF5B KLC1 KLF2 KLF4 KMT2A KRT10 KRT17 KRT8 LAMA4 LAMB1 LAP3 LAPTM4A LAPTM5 LCP1 LDAF1 LDB3 LDHA LDHB LDOC1 LGALS3BP LGI2 LGR6 LHFPL6 LIMA1 LIMCH1 LIMD2 LMAN1 LMCD1 LMNA LMO2 LMO3 LMO4 LMO7 LMOD1 LOXL1 LPP LRP1 LRRC17 LRRC32 LRRFIP2 LTB LTBP1 LTBP2 LTBP4 LTC4S LUM LXN LY6E MAB21L2 MACF1 MAGED2 MANBAL MAOA MAOB MAP1B MAP3K2 MAP3K20 MAP4 MAP4K4 MAP4K5 MARCHF7 MARCKS MARK3 MARVELD1 MBNL1 MCAM MCL1 MDK MDM4 MECOM MED13L MEDAG MEF2A MEF2C MFAP2 MFAP4 MFGE8 MGP MGST3 MLH3 MMP2 MMP23B MMP24OS MOB2 MPDZ MPP7 MPZL1 MRAP2 MRC2 MRFAP1 MRGPRF MRPL33 MRPS6 MSRB3 MSX1 MSX2 MT-ATP6 MT-CO1 MT-CO3 MT-ND1 MT-ND2 MT-ND3 MT-ND4 MT-ND4L MT-ND5 MT1E MT1M MT2A MTCH1 MXI1 MXRA5 MXRA7 MXRA8 MYC MYDGF MYH10 MYH11 MYH9 MYL12A MYL6 MYL9 MYLK MYO1D MYO6 MYOCD MZT2B NACA NBEAL1 NBL1 NCOA7 NCOR2 NCS1 NDUFB7 NDUFB8 NEMF NET1 NEXN NFAT5 NFIA NFIX NFKBIA NIBAN1 NICOL1 NINJ1 NIPBL NME1 NME4 NNMT NPC2 NPDC1 NPEPPS NPM1 NPNT NPTX2 NQO1 NQO2 NR2F2 NR4A1 NR4A2 NRGN NRN1 NSD3 NSRP1 NTRK2 NUCB2 NUCLEOLIN NUDT3 NUDT4 NUMB NUPR1 NXPH3 OAZ1 OGN OLFML3 OMD OS9 OSBPL1A OSMR OSR1 OSTC P4HA1 P4HA2 P4HB PABIR1 PABPC1 PABPN1 PACSIN2 PACSIN3 PALLD PAM PAPOLA PARK7 PARP14 PBXIP1 PCDH7 PCM1 PCNP PCOLCE PCOLCE2 PCYOX1 PDCD4 PDE1A PDE4D PDE5A PDGFA PDGFD PDGFRA PDGFRB PDGFRL PDIA3 PDIA4 PDIA6 PDLIM3 PDLIM5 PDLIM7 PDS5B PDZRN4 PEBP1 PFN1 PFN2 PGF PGM1 PGM5 PGR PGRMC1 PHACTR1 PHF11 PHF14 PHF3 PHGDH PHIP PHLDA1 PHLDA2 PHLDB2 PICALM PIGT PIK3R1 PITPNB PJA2 PKD1 PLA2R1 PLAAT3 PLAAT4 PLAC9 PLAGL1 PLAT PLAUR PLCG2 PLD3 PLEKHH3 PLEKHO1 PLK2 PLN PLPP1 PLS3 PLSCR1 PLSCR4 PLTP PLXNB2 PMP22 PNISR PNKD PNN PODNL1 POSTN PPA1 PPIB PPIC PPM1K PPP1CA PPP1CB PPP1R10 PPP1R12A PPP1R12B PPP1R14A PPP1R1A PPP1R3C PPP2R2B PPP3CA PRDM6 PRDX4 PRELP PREX2 PRKAR1A PRKAR2A PRKG1 PROCR PROS1 PRPF38B PRRC2B PRRX1 PRSS23 PRUNE2 PSIP1 PSMB8 PSMB9 PSME2 PTGDS PTGER3 PTGIS PTHLH PTK2 PTMA PTMS PTN PTP4A3 PTPRC PTPRG PTTG1IP PUM3 PXDC1 PXK PYCARD RAB4A RAC2 RAD23A RAF1 RALY RAMP1 RAP1A RARRES1 RASGRP2 RASL12 RASSF3 RB1CC1 RBBP7 RBM26 RBM28 RBM33 RBM39 RBMS1 RBMS3 RBPMS RCAN2 RCN3 RERG RERGL REV3L REXO2 RFTN1 RGCC RGS16 RGS17 RGS2 RGS5 RGS7BP RHOB RHOH RIMKLB RIOK3 RND3 RNF115 RNF19A RNF217 RNF24 ROCK1 ROCK2 RPL10A RPL13A RPL15 RPL21 RPL23 RPL23A RPL27A RPL28 RPL31 RPL36A RPL37A RPL38 RPL39 RPL5 RPL7 RPL9 RPLP0 RPLP1 RPS11 RPS12 RPS16 RPS2 RPS20 RPS21 RPS25 RPS27 RRAD RRAS RRBP1 RSL24D1 RTL8A RTN1 RUNX1 S100A10 S100A11 S100A13 S100A16 S100A4 SAMD11 SAMD4B SASH1 SBSPON SCAF11 SCPEP1 SCRG1 SCX SDF2L1 SEC61B SELENBP1 SELENOF SELENOM SELENOP SELENOS SELENOW SENP6 SEPTIN10 SEPTIN4 SERBP1 SERPINE1 SERPINE2 SERPINF1 SERPING1 SERPINH1 SERTAD1 SESTD1 SETX SF1 SF3B1 SF3B2 SFPQ SFRP2 SFRP4 SFT2D2 SGIP1 SH3BGR SH3BGRL SH3BGRL3 SH3KBP1 SHPRH SIPA1L1 SIRAL2 SIVA1 SIX1 SKIC3 SKP1 SLC22A3 SLC25A3 SLC25A31 SLC25A37 SLC25A4 SLC25A41 SLC2A3 SLC2A4RG SLC38A2 SLC39A7 SLC41A2 SLC5A3 SLCO3A1 SLIT2 SLIT3 SLMAP SLPI SLTM SMAP2 SMC1A SMC5 SMDT1 SMIM10 SMOC1 SMOC2 SMS SMTN SNCG SNRNP70 SNRPN SNTA1 SOCS3 SOD1 SOD2 SOD3 SON SORBS1 SORBS2 SOST SOX4 SP100 SPAG9 SPARC SPARCL1 SPATS2L SPCS3 SPEG SPEN SPINT2 SPP1 SPRY1 SPTAN1 SPTBN1 SQSTM1 SREK1 SRGN SRM SRP14 SRPX SRRM2 SRSF10 SRSF11 SRSF4 SRSF5 SRSF6 SRSF7 SSBP3 SSR2 SSR3 SSR4 ST13 ST6GAL2 STAT1 STAT2 STEAP1 STEAP4 STMN1 STOM SUCNR1 SUGCT SULF1 SUN1 SUN2 SUSD5 SVIL SYNE1 SYNE2 SYNM SYNPO2 TAGLN TAGLN2 TANK TAX1BP1 TBL1X TCEAL1 TCEAL2 TCEAL3 TCEAL4 TCF25 TCF4 TES TFPI TFPI2 TGFB1 TGFB1I1 TGFBR2 TGM2 THBD THBS1 THBS2 THOC2 THRA THSD4 THY1 TIMP1 TIMP2 TIMP3 TINAGL1 TKT TLN1 TM4SF1 TMED10 TMED3 TMED9 TMEM106C TMEM167A TMEM204 TMEM258 TMEM47 TMEM59 TMOD3 TMSB10 TMSB4X TNC TNFAIP2 TNFAIP3 TNFAIP6 TNFRSF11B TNFRSF1A TNFSF10 TNFSF12 TNFSF13B TNRC6A TNRC6B TNS1 TNS2 TNXB TOMM20 TOMM7 TPBG TPD52L1 TPD52L2 TPM1 TPM2 TPM3 TPM4 TPP1 TPPP3 TRA2A TRAM1 TRIR TRPM7 TSC22D1 TSC22D3 TSPAN13 TSPAN2 TSPAN4 TSPO TSPYL2 TSTD1 TTC14 TTLL7 TUBA1B TUT4 TWSG1 TXNIP TXNRD1 TYMP U2SURP UACA UBA2 UBC UBE2G2 UBE2M UBE4A UBR2 UBR5 UGCG UNC5B UQCR11 UQCRB USP15 USP16 USP34 USP53 USP9X UTRN VAMP2 VAMP5 VASP VCAM1 VCAN VCL VDAC2 VEGFB VEZT VIM VMA22 VMP1 VPS13C WARS1 WDR1 WTIP XBP1 YBX1 YIF1A YME1L1 YPEL2 ZBTB16 ZBTB20 ZBTB38 ZC3H13 ZEB1 ZEB2 ZFAND5 ZFC3H1 ZFP36 ZFP36L1 ZFP36L2 ZFYVE16 ZFYVE21 ZMAT2 ZNF207 ZNF292 ZNF385D ZNF397 ZNF451 ZNF638 ZNF83 ZRANB2 ZYX

Column: 44161_2025_710_MOESM3_ESM.xlsx-TableS2-Unnamed_7
Genes (1283): A2M A4GALT ABCA6 ABCC9 ABI2 ABI3BP ACADL ACKR4 ACTA2 ACTB ACTC1 ACTG2 ACTN1 ACTN4 ADAMTS1 ADD3 ADH1B ADH5 ADI1 ADIRF ADRA2C ADSS1 AEBP1 AFF4 AGL AGO2 AGT AHI1 AKAP1 AKAP11 AKAP13 AKAP9 AKR1A1 AKR1C1 AKR1C2 AKT1 ALDH1B1 ALDH2 ALDH3A2 ALDH9A1 ANAPC16 ANAPC5 ANGPT2 ANGPTL1 ANGPTL2 ANKH ANKRD11 ANKRD12 ANP32B ANXA1 ANXA11 ANXA2 ANXA5 AOC3 AOPEP AP3S1 APLP2 APOC1 APOE APOL3 APOL6 APP ARF4 ARFGEF1 ARGLU1 ARHGAP10 ARHGAP18 ARHGAP21 ARHGAP29 ARHGDIB ARHGEF17 ARHGEF9 ARID5B ARL4C ARL6IP5 ARLN ARPC1B ARPC4 ART4 ASAH1 ASAP1 ASH1L ASPN ATF3 ATF6B ATF7IP ATL3 ATP1A1 ATP1A2 ATP1B1 ATP2A2 ATP2B4 ATP5MJ ATRAID ATRX AXL B2M B4GALT1 BACE2 BAG2 BAZ2B BDP1 BEX2 BEX3 BEX4 BGN BICC1 BIRC3 BKGD BLTP1 BMERB1 BNIP2 BPTF BRD2 BRD4 BRWD1 BST2 BTC BTF3 BZW1 C11orf58 C11orf96 C12orf75 C1GALT1 C1QTNF1 C1R C1S C1orf122 C22orf39 C5orf24 C6orf62 C7 CALCRL CALD1 CALM1 CALM2 CALM3 CALR CALU CAMK2G CAMTA1 CAND1 CAP1 CAPN7 CARHSP1 CASQ2 CAV1 CAV2 CAVIN1 CAVIN2 CAVIN3 CCDC102B CCDC107 CCDC3 CCDC6 CCDC80 CCDC88A CCL19 CCL2 CCL21 CCL4 CCL4L2 CCL5 CCN1 CCN2 CCN5 CCND1 CCNI CCPG1 CD109 CD151 CD2 CD200 CD37 CD3D CD3E CD3G CD44 CD48 CD52 CD53 CD55 CD59 CD63 CD68 CD69 CD74 CD81 CD9 CD99 CDC26 CDC42 CDC42BPA CDC42EP5 CDH11 CDK12 CDKN1A CDKN1C CDKN2A CDKN2C CDO1 CEBPD CELF2 CENPC CEP126 CEP290 CERCAM CFH CFI CFL1 CFL2 CFLAR CHCHD10 CHD2 CHD9 CHMP3 CHMP4B CHPF CHSY1 CIMAP1B CIRBP CISD1 CITED2 CKMT2 CLEC11A CLEC2B CLIC4 CLK4 CLU CMKLR1 CMTM3 CNBP CNN1 CNN3 CNTN4 COL12A1 COL14A1 COL15A1 COL18A1 COL1A1 COL1A2 COL3A1 COL4A1 COL4A2 COL5A1 COL5A2 COL6A1 COL6A2 COL6A3 COL8A1 COLEC12 COPRS COPZ2 CORO1A COTL1 COX14 COX6A1 COX6C COX7C COXFA4 COXFA4L2 CP CPE CPED1 CPNE1 CPNE3 CPQ CPSF6 CRABP2 CREB3L2 CREBRF CRIM1 CRIP2 CRISPLD1 CRTAC1 CRTAP CRYAB CSDE1 CSF1 CSNK2A1 CSRP1 CSRP2 CST3 CST7 CTBS CTHRC1 CTNNA1 CTSA CTSC CTSK CTSS CTSZ CWC25 CWF19L2 CXCL12 CXCR4 CXXC5 CYB5A CYB5B CYBA CYP1B1 CYP7B1 CYSTM1 CYTIP CYTL1 DAAM1 DAB2 DACT3 DAD1 DAPK3 DCAF5 DCN DDAH2 DDIT4 DES DEXI DIAPH2 DICER1 DIO2 DLC1 DLX5 DLX6 DMD DMKN DNAJA1 DNAJB1 DNAJB6 DPP7 DPT DST DSTN DUSP2 DUSP26 DUSP3 DUSP6 DYNC1H1 DYNC2I1 DYNLT3 ECH1 ECHDC2 ECM1 ECRG4 EDIL3 EEF1A1 EEF2 EFEMP1 EFEMP2 EFHD1 EGR1 EHBP1L1 EHD4 EIF2S3 EIF3A EIF3F EIF3L EIF4A1 EIF4A2 EIF4B EIF4H ELF1 ELN EMP1 EMP2 EMP3 ENG ENPP1 ENPP2 EPB41L2 EPHX1 EPS15 ERBIN ERLEC1 ESAM ESD ETHE1 ETS1 EVA1B EWSR1 F2R F3 FABP3 FAM114A1 FAM133B FAM13C FAM3C FAP FAU FBLIM1 FBLN1 FBLN2 FBLN5 FBN1 FBXL22 FBXO22 FBXO32 FCGRT FERMT2 FEZ2 FGF7 FGFR1OP2 FGL2 FHL1 FHL2 FHL5 FIBIN FILIP1 FILIP1L FKBP10 FKBP11 FLNA FMO2 FN1 FNBP4 FNDC3B FOS FOSB FOXJ3 FOXN3 FOXO3 FRY FRYL FRZB FST FTL FUS FXYD1 FXYD5 FYB1 G0S2 GADD45B GAP43 GAPDH GATAD1 GBP1 GBP2 GBP4 GDI2 GEM GGNBP2 GGT5 GHITM GIMAP7 GKAP1 GLS GLT8D1 GLT8D2 GLUL GMDS GMFG GNAI1 GNAI2 GNAS GNG11 GOLGA3 GOLGA4 GOLGB1 GOLIM4 GPATCH8 GPBP1 GPM6B GPSM3 GPX3 GPX8 GRB2 GRIA2 GRN GSN GSTP1 GTF2H5 GUCY1A1 GUK1 GULP1 GUSB GYG1 GYPC GZMA GZMK H3-3B HACD1 HADH HAND2 HAPLN1 HAPLN3 HCFC1R1 HCST HDLBP HEBP1 HELZ HES1 HES4 HEXA HEXB HEY2 HIGD1A HINT1 HLA-A HLA-B HLA-C HLA-DPA1 HLA-DRA HLA-DRB1 HLA-DRB5 HLA-E HM13 HMCN1 HMGB1 HNRNPA1 HNRNPA2B1 HNRNPD HNRNPU HRCT1 HSP90AA1 HSP90AB1 HSP90B1 HSPA1A HSPA1B HSPA2 HSPA5 HSPA8 HSPB1 HSPB6 HSPB7 HTRA1 ID1 ID2 ID3 ID4 IDS IER2 IER3 IER5L IFI16 IFI27 IFI27L2 IFI35 IFI44L IFI6 IFIT2 IFIT3 IFITM1 IFITM2 IFITM3 IFNGR1 IFNGR2 IFRD1 IGFBP2 IGFBP3 IGFBP4 IGFBP6 IGFBP7 IKBIP IL11RA IL15RA IL1R1 IL32 IL34 IL6ST IL7R ILK INAFM1 INMT INTS11 IQGAP1 IRAG1 IRF1 ISCU ISG15 ISG20 ISLR ISYNA1 ITGA10 ITGA7 ITGA8 ITGB5 ITGBL1 ITM2A ITM2B ITM2C ITSN2 JAK2 JMJD1C JTB JUN JUNB KALRN KANK1 KANK2 KANSL1 KATNBL1 KCNA5 KCNAB1 KCNE4 KCNK17 KCNMA1 KCNMB1 KCNT2 KCTD9 KDELR1 KDELR2 KDELR3 KIAA0232 KIF1C KIF5B KLC1 KLF2 KLF4 KMT2A KRT10 KRT17 KRT8 LAMA4 LAMB1 LAP3 LAPTM4A LAPTM5 LCP1 LDAF1 LDB3 LDHA LDHB LDOC1 LGALS3BP LGI2 LGR6 LHFPL6 LIMA1 LIMCH1 LIMD2 LMAN1 LMCD1 LMNA LMO2 LMO3 LMO4 LMO7 LMOD1 LOXL1 LPP LRP1 LRRC17 LRRC32 LRRFIP2 LTB LTBP1 LTBP2 LTBP4 LTC4S LUM LXN LY6E MAB21L2 MACF1 MAGED2 MANBAL MAOA MAOB MAP1B MAP3K2 MAP3K20 MAP4 MAP4K4 MAP4K5 MARCHF7 MARCKS MARK3 MARVELD1 MBNL1 MCAM MCL1 MDK MDM4 MECOM MED13L MEDAG MEF2A MEF2C MFAP2 MFAP4 MFGE8 MGP MGST3 MLH3 MMP2 MMP23B MMP24OS MOB2 MPDZ MPP7 MPZL1 MRAP2 MRC2 MRFAP1 MRGPRF MRPL33 MRPS6 MSRB3 MSX1 MSX2 MT-ATP6 MT-CO1 MT-CO3 MT-ND1 MT-ND2 MT-ND3 MT-ND4 MT-ND4L MT-ND5 MT1E MT1M MT2A MTCH1 MXI1 MXRA5 MXRA7 MXRA8 MYC MYDGF MYH10 MYH11 MYH9 MYL12A MYL6 MYL9 MYLK MYO1D MYO6 MYOCD MZT2B NACA NBEAL1 NBL1 NCOA7 NCOR2 NCS1 NDUFB7 NDUFB8 NEMF NET1 NEXN NFAT5 NFIA NFIX NFKBIA NIBAN1 NICOL1 NINJ1 NIPBL NME1 NME4 NNMT NPC2 NPDC1 NPEPPS NPM1 NPNT NPTX2 NQO1 NQO2 NR2F2 NR4A1 NR4A2 NRGN NRN1 NSD3 NSRP1 NTRK2 NUCB2 NUCLEOLIN NUDT3 NUDT4 NUMB NUPR1 NXPH3 OAZ1 OGN OLFML3 OMD OS9 OSBPL1A OSMR OSR1 OSTC P4HA1 P4HA2 P4HB PABIR1 PABPC1 PABPN1 PACSIN2 PACSIN3 PALLD PAM PAPOLA PARK7 PARP14 PBXIP1 PCDH7 PCM1 PCNP PCOLCE PCOLCE2 PCYOX1 PDCD4 PDE1A PDE4D PDE5A PDGFA PDGFD PDGFRA PDGFRB PDGFRL PDIA3 PDIA4 PDIA6 PDLIM3 PDLIM5 PDLIM7 PDS5B PDZRN4 PEBP1 PFN1 PFN2 PGF PGM1 PGM5 PGR PGRMC1 PHACTR1 PHF11 PHF14 PHF3 PHGDH PHIP PHLDA1 PHLDA2 PHLDB2 PICALM PIGT PIK3R1 PITPNB PJA2 PKD1 PLA2R1 PLAAT3 PLAAT4 PLAC9 PLAGL1 PLAT PLAUR PLCG2 PLD3 PLEKHH3 PLEKHO1 PLK2 PLN PLPP1 PLS3 PLSCR1 PLSCR4 PLTP PLXNB2 PMP22 PNISR PNKD PNN PODNL1 POSTN PPA1 PPIB PPIC PPM1K PPP1CA PPP1CB PPP1R10 PPP1R12A PPP1R12B PPP1R14A PPP1R1A PPP1R3C PPP2R2B PPP3CA PRDM6 PRDX4 PRELP PREX2 PRKAR1A PRKAR2A PRKG1 PROCR PROS1 PRPF38B PRRC2B PRRX1 PRSS23 PRUNE2 PSIP1 PSMB8 PSMB9 PSME2 PTGDS PTGER3 PTGIS PTHLH PTK2 PTMA PTMS PTN PTP4A3 PTPRC PTPRG PTTG1IP PUM3 PXDC1 PXK PYCARD RAB4A RAC2 RAD23A RAF1 RALY RAMP1 RAP1A RARRES1 RASGRP2 RASL12 RASSF3 RB1CC1 RBBP7 RBM26 RBM28 RBM33 RBM39 RBMS1 RBMS3 RBPMS RCAN2 RCN3 RERG RERGL REV3L REXO2 RFTN1 RGCC RGS16 RGS17 RGS2 RGS5 RGS7BP RHOB RHOH RIMKLB RIOK3 RND3 RNF115 RNF19A RNF217 RNF24 ROCK1 ROCK2 RPL10A RPL13A RPL15 RPL21 RPL23 RPL23A RPL27A RPL28 RPL31 RPL36A RPL37A RPL38 RPL39 RPL5 RPL7 RPL9 RPLP0 RPLP1 RPS11 RPS12 RPS16 RPS2 RPS20 RPS21 RPS25 RPS27 RRAD RRAS RRBP1 RSL24D1 RTL8A RTN1 RUNX1 S100A10 S100A11 S100A13 S100A16 S100A4 SAMD11 SAMD4B SASH1 SBSPON SCAF11 SCPEP1 SCRG1 SCX SDF2L1 SEC61B SELENBP1 SELENOF SELENOM SELENOP SELENOS SELENOW SENP6 SEPTIN10 SEPTIN4 SERBP1 SERPINE1 SERPINE2 SERPINF1 SERPING1 SERPINH1 SERTAD1 SESTD1 SETX SF1 SF3B1 SF3B2 SFPQ SFRP2 SFRP4 SFT2D2 SGIP1 SH3BGR SH3BGRL SH3BGRL3 SH3KBP1 SHPRH SIPA1L1 SIRAL2 SIVA1 SIX1 SKIC3 SKP1 SLC22A3 SLC25A3 SLC25A37 SLC25A4 SLC2A3 SLC2A4RG SLC38A2 SLC39A7 SLC41A2 SLC5A3 SLCO3A1 SLIT2 SLIT3 SLMAP SLPI SLTM SMAP2 SMC1A SMC5 SMDT1 SMIM10 SMOC1 SMOC2 SMS SMTN SNCG SNRNP70 SNRPN SNTA1 SOCS3 SOD1 SOD2 SOD3 SON SORBS1 SORBS2 SOST SOX4 SP100 SPAG9 SPARC SPARCL1 SPATS2L SPCS3 SPEG SPEN SPINT2 SPP1 SPRY1 SPTAN1 SPTBN1 SQSTM1 SREK1 SRGN SRM SRP14 SRPX SRRM2 SRSF10 SRSF11 SRSF4 SRSF5 SRSF6 SRSF7 SSBP3 SSR2 SSR3 SSR4 ST13 ST6GAL2 STAT1 STAT2 STEAP1 STEAP4 STMN1 STOM SUCNR1 SUGCT SULF1 SUN1 SUN2 SUSD5 SVIL SYNE1 SYNE2 SYNM SYNPO2 TAGLN TAGLN2 TANK TAX1BP1 TBL1X TCEAL1 TCEAL2 TCEAL3 TCEAL4 TCF25 TCF4 TES TFPI TFPI2 TGFB1 TGFB1I1 TGFBR2 TGM2 THBD THBS1 THBS2 THOC2 THRA THSD4 THY1 TIMP1 TIMP2 TIMP3 TINAGL1 TKT TLN1 TM4SF1 TMED10 TMED3 TMED9 TMEM106C TMEM167A TMEM204 TMEM258 TMEM47 TMEM59 TMOD3 TMSB10 TMSB4X TNC TNFAIP2 TNFAIP3 TNFAIP6 TNFRSF11B TNFRSF1A TNFSF10 TNFSF12 TNFSF13B TNRC6A TNRC6B TNS1 TNS2 TNXB TOMM20 TOMM7 TPBG TPD52L1 TPD52L2 TPM1 TPM2 TPM3 TPM4 TPP1 TPPP3 TRA2A TRAM1 TRIR TRPM7 TSC22D1 TSC22D3 TSPAN13 TSPAN2 TSPAN4 TSPO TSPYL2 TSTD1 TTC14 TTLL7 TUBA1B TUT4 TWSG1 TXNIP TXNRD1 TYMP U2SURP UACA UBA2 UBC UBE2G2 UBE2M UBE4A UBR2 UBR5 UGCG UNC5B UQCR11 UQCRB USP15 USP16 USP34 USP53 USP9X UTRN VAMP2 VAMP5 VASP VCAM1 VCAN VCL VDAC2 VEGFB VEZT VIM VMA22 VMP1 VPS13C WARS1 WDR1 WTIP XBP1 YBX1 YIF1A YME1L1 YPEL2 ZBTB16 ZBTB20 ZBTB38 ZC3H13 ZEB1 ZEB2 ZFAND5 ZFC3H1 ZFP36 ZFP36L1 ZFP36L2 ZFYVE16 ZFYVE21 ZMAT2 ZNF207 ZNF292 ZNF385D ZNF397 ZNF451 ZNF638 ZNF83 ZRANB2 ZYX
